Source: Rummagene, which extracts columns of genes from supplementary tables. Genes are given as human symbols even where the study used another organism, and not in the table's order.

Genes (65): CD200R1, AHR, YWHAZ, BCL6, FOXO1, CD86, BTLA, B3GAT1, TNFRSF14, PDCD1LG2, TBX21, TNFRSF18, RUNX3, CD27, EOMES, ADORA2A, IL6, CD3E, CTLA4, LAG3, EGR1, SPN, ZBTB7B, PVRIG, CD3D, CD80, CD4, HPRT1, PRDM1, VSIR, TGFB1, ITCH, HAVCR2, IL7R, CD274, TIGIT, FOXP3, RORA, UBC, CDKN1B, IFNG, NECTIN2, TNF, CCR4, VTCN1, CEACAM1, CXCR3, PDCD1, GUSB, CD8A, PVR, CD96, CD276, CD160, RNF128, KLRG1, SPI1, GATA3, PGK1, CD244, GZMB, CD28, IL2RA, CCR6, RORC
Column: DataSheet2.csv--Gene

Paper: PMC11190321
